Paper: PMC10331996
Source: Rummagene, which extracts columns of genes from supplementary tables. Genes are given as human symbols even where the study used another organism, and not in the table's order.

Column: 12885_2023_Article_11108.pdf-2-Genes
Genes (6): CBX1, CBX2, CBX3, CBX5, CBX6, CBX8

Column: 12885_2023_Article_11108.pdf-5-Immune_checkpoint
Genes (38): BCL6, CCL2, CCR7, CD163, CD19, CD2, CD3D, CD3E, CD68, CD79A, CD86, CD8A, CD8B, GATA3, HLA-DPA1, HLA-DPB1, HLA-DQB1, HLA-DRA, IL10, IL13, IL17A, IL21, IRF5, KIR2DL1, KIR2DL3, KIR2DL4, KIR2DS4, KIR3DL1, KIR3DL2, KIR3DL3, MS4A4A, STAT1, STAT3, STAT4, STAT5A, STAT6, TBX21, VSIG4
